Paper: PMC10113153
Gene lists read by software from the paper's tables and supplementary files (Rummagene). Names were converted to human gene symbols, whatever the organism studied; row order is not kept.

Column: 41366_2023_1271_MOESM2_ESM.docx-1-Unnamed_0; 41366_2023_1271_MOESM6_ESM.docx-0-Unnamed_0
Caption: Supplementary Data
Genes (46): BHLHE40 CRY2 MID1IP1 ELOVL6 ANGPTL8 PER1 PPARG ADORA1 RAI1 NR1D1 PDK4 HTR7 RORB PLIN2 CIART ADA CRTC3 NFIL3 KLF10 PNPLA3 INSIG1 LDLR DRD1 CHD9 PCK1 FASN XBP1 PTGDS SREBF1 ACACA ID2 RXRA BHLHE41 SIN3A ACLY GPAM JUN SERPINE1 PER2 ANGPTL4 CLOCK KLF9 AACS NLGN1 IRS1 HCRTR2
